Paper: PMC3025796
Gene lists read by software from the paper's tables and supplementary files (Rummagene). Names were converted to human gene symbols, whatever the organism studied; row order is not kept.

Column: ejhg2010169a.nxml--Gene
Caption: We then evaluated the 15 remaining novel variants as possible mutations (**Table 2**)  Fifteen novel, non-haplogroup-associated mitochondrial DNA variantsMT-CYBMT-ND4MT-ATP6MT-CO1MT-ND5MT-ND1MT-CO2MT-CO3
Genes (8): MT-CO2, MT-ND4, MT-ND1, MT-CO3, MT-CO1, MT-ATP6, MT-ND5, MT-CYB
